Gene lists read by software from the paper's tables and supplementary files (Rummagene). Names were converted to human gene symbols, whatever the organism studied; row order is not kept.

Genes (69): DHX30 METTL26 TCERG1 EIF3L ACTR1B SLC25A12 VDAC3 MARS1 ACADM THOC3 GCN1 SRSF8 PSMB3 EXOC3L4 KARS1 SF1 ASNS PAXBP1 IGF2BP2 SRPRB ALYREF RNPEP DLAT DNAJA2 ALDH1B1 PPA1 DNAJC7 RBM14 TCEA1 COPA HDLBP EPB41L3 GARS1 RPL5 NSUN2 PRPF19 ALDH9A1 RPN2 TFIP11 CBS HK1 MRPS27 KPNA3 DDOST PYGL UQCRC1 TARS1 MCM7 SNRNP40 H3C1 IGF2BP3 PRMT1 SRSF3 NEMF EIF3B SRRT TUBG1 AHSA1 DDX1 BUB3 RBM4 GAR1 MSN SF3A2 ME2 WDR12 IGF2BP1 LOC102724023 AP2M1
Column: 41419_2022_5488_MOESM21_ESM.xlsx-Sheet_1-Only_MS2-circPLIN2-1_AND_Only_MS2-circPLIN2-2
Caption: Supplementary LC-MS Results_Venn diagram_3_intersection

Genes (660): SF3B2 RPL4 MCM5 SSB GAPDH CSNK2B EIF4A3 SF1 DLAT SNRPD1 DNAJC7 RPL23A RAB11B EIF4G1 IPO7 YWHAQ CKMT1A RPL19 SF3B1 EPRS1 SF3B4 ILF3 CLPP PSMD11 ARCN1 FASN BZW2 BTF3L4 PEBP1 GSTP1 PRPF19 ACAT1 PRPS1L1 SNRPC PSMD14 CFAP20 RPL10 MSN NSUN2 ME2 DHX16 LBR ARHGDIA DDX21 GANAB PSMD13 HBD PSMC4 CSNK2A2 SLC1A5 EIF3L MT-CO2 COX4I1 ALDH1B1 UBE2V1 PSMB3 RPL28 NUP160 PABPN1 YWHAG MAT2A GRWD1 STOML2 PDIA4 PPIA SARS1 WDR77 RPS7 COPA HSPBP1 THRAP3 BTF3 DPM1 PDCD6 EPOR MYH10 EIF3E VDAC2 TMEM33 SNRNP200 FEN1 AHSG RANBP1 AP3D1 SEPTIN9 FAF2 ANKRD12 LRPPRC PPP2R1A LDHA HSPA4L SRP68 AKR1B1 CYCS RPS27A RPL29 RPL9 RPL34 DDB1 NUP210 LDHB FBL SRSF7 TCERG1 IGF2BP3 MDH1 EIF3CL MRPS2 RBM14 CTNND1 CTSD MAGED2 PRDX4 TMED10 MAPRE1 PPP2R2A CCT5 NPM1 GPI U2SURP CPSF6 VDAC1 GSPT1 SF3B3 ARPC2 ACTR1B TRIM28 RPL30 APRT ABCF1 RPL8 DCTN2 RNASE4 METTL26 PRDX3 PRKCSH LUC7L ASNS ETFB PBRM1 FRA10AC1 CYC1 EIF2S1 PLS3 GLUD1 C3 MARS1 IGF2BP1 RPS3A CCT2 PHB2 HNRNPA1 MRPS23 NME1 SAMHD1 DDOST LRRC47 HNRNPDL DHX30 SERPINB3 NDUFA9 CANX DLD TCP1 RAN MIA3 UCHL5 RPS9 PFN1 RBBP4 CKB RACK1 UBA1 MCM2 EPB41L3 SNRPD3 S100A8 FKBP4 PSME3 EIF2S2 RPL13A PTBP1 CDK1 RPL35 TUFM RCC2 TAF15 RUVBL1 RING1 RPS8 PPIL4 RRS1 ENO1 EIF3G SFPQ DDX46 RPS11 HSD17B12 FLG2 EEF1A1 SDHA PSMB4 NME2 EFTUD2 GLOD4 TXNDC5 EZR ATP1B3 CDC37L1 KPNA2 ANXA11 DEK RBM26 LANCL1 TP53BP2 SND1 ST13 TMED9 NUDC LRRC59 PCSK7 ALDOA B4GALT1 GTF2F2 RAB7A MAP4 G3BP1 GLRX3 SNRPA1 GALK1 RO60 SLC25A11 TUBG1 HBA1 EEF1D RPS5 RPS12 CS RPL3 UBE2NL XPO1 YBX1 TRAP1 XRN2 SLC25A3 HMGB3 NDUFS2 RPS6 MERTK CLIC1 HRNR VCP VDAC3 GSTM3 HSPA4 PCBP2 RPL27 PES1 RBM4 THOC3 SNRNP40 CBS NMT1 NAMPT TNPO1 DCD DYNC1H1 PPM1G TCEA1 PAXBP1 ATAD3B SRPRB SRSF3 HSPH1 ATP5MG TBCB SBDS RBM17 SUMO3 TCOF1 CHCHD3 KPNA3 ATP5IF1 EIF3I IGF2BP2 ATP1A1 DDX39B ALDH9A1 GTF2I RPN2 TPR RNPEP IMPDH2 COPG1 TPI1 RPS14 HK1 SLC3A2 RPL5 CSDE1 PDHA1 RPL27A ERLIN1 YARS1 RAB21 MFAP1 ALDH18A1 NDRG1 RBM39 RANGAP1 PDIA3 RPN1 PGK1 TPM3 HSPE1 CLIC4 GSTO1 YWHAH SEPTIN7 DHX15 DSP ACADM TLN1 PSMA1 DCTPP1 DDX17 FARSB RPL18A HNRNPA2B1 NCAPD2 IMMT TXN TUBB AGK SF3A2 GARS1 ARF4 YWHAE ANP32B IPO5 CDKN2A CCT3 SNRNP70 HNRNPAB GLO1 ANXA5 PCBP1 HDLBP DKC1 PSMD7 ACTN4 ACTR3 SMC4 HSPD1 TIMM44 CCT7 MDH2 HMGB2 RPS16 NPEPPS SLC7A6 DDX41 RPS27 XRCC5 ELL GCN1 DDX5 CFL1 EIF3H SFXN1 HAT1 MCM3 TLN2 SNRPD2 HNRNPD UQCRC2 EIF3F NAA15 RPL6 KPNB1 CSTF3 RPL31 TARS1 MTHFD1 PCNA HMGB1 TMX4 GSTM4 PSMB6 RRP9 PSMA7 TKT H2AZ1 PYGL HSPA1B PRPF6 EIF5A CCT6A CPSF7 NASP SRRT WDR12 OLA1 LETM1 GTF2F1 RPUSD4 PPIB U2AF2 PGD RAP1B LAP3 GSTA4 ACTB HDGFL2 ATP5PO RPS19 EXOC3L4 PSMC1 AK2 GAR1 CCT8 RPL12 PSMB5 TMCO1 NUCLEOLIN RRM1 PSMA5 CA2 SSBP1 PRKDC RTCB GNB3 MATR3 GOT2 SRP14 PDHB HSP90AB1 KHSRP KARS1 RPL39 RPL11 RPS18 C1orf35 FIP1L1 DCAF11 CTPS1 TGM3 RPL10A RPL26 STMN2 CPOX PPA1 CKAP4 ETF1 HNRNPH1 RPLP2 RFC4 EIF4A1 VIM PHB1 APEX1 RAB12 LPL NSRP1 RPL21 SLC25A12 LSM14A ATP5F1A NOP58 SYNCRIP RPS23 GNL1 EEF1G HSPA8 HACD3 ALB MYH9 VCL OAT EDC3 BSG AHSA1 SUB1 RPS20 CCT4 ALYREF RAB5C PRDX2 H2BC12 PDIA5 RPLP0 ATP5F1B SRP72 H4C1 RPL14 HNRNPU NUDT21 PSMC5 MRPL9 MRTO4 SUPT16H CBR1 EEF2 HADHA PARP1 DDX1 TMPO CLPB PPP1CC SNRPB2 H3C1 DHX9 RPS26 PUF60 SNRPB PA2G4 HSPA1L SHMT2 HNRNPM TALDO1 POLR2H FARSA RPL7A PSMA3 P4HB AP3M1 DLST CALR RABL6 MT-ATP6 HSP90B1 MRPS27 EEF1B2 H1-2 SERBP1 RPS25 SRSF8 UBA2 HARS1 EIF5 PSMA4 RPL18 PSMA6 PRMT1 CAND1 ILF2 UQCRC1 NACA LUC7L3 SNRPA LMAN2 ACLY TMX1 SMC2 NTPCR IARS1 IDH3A CACYBP ATIC GRPEL1 TFIP11 DARS1 GMPS KHDRBS1 ZRANB2 SEPTIN11 RPL15 LOC102724023 EIF3B GPATCH8 ERP29 HPRT1 HSPA5 SGO2 RPL13 SMC1A FUBP1 HNRNPR PDCD6IP PRDX1 RPS2 TUBA1B RPL35A AIFM1 ACP1 MRPS34 PSMD12 RPSA YWHAB AP2M1 PRDX6 RPS13 PGAM1 TRA2B MCM7 RPL22 RPS4X BUB3 RPL24 LTF STIP1 STRAP GDI1 BZW1 CSNK2A1 HNRNPK RNH1 SF3A3 XRCC6 ARL3 SF3A1 AP3S1 DEFA1 USP14 NEMF PHGDH ACTC1 CLTC PDIA6 SUGT1 RARS1 PKM PABPC1 PGRMC1 LUC7L2 LOC102724594 HNRNPC EIF3A HADHB RPL7 RPL17 CAD PSMD3 DNAJA2 GART HSP90AA1 PRMT5 RUVBL2 MBNL1 CD36 YWHAZ RPL36A SEC63 HSPA9 PNP PRPF8 SRSF1 LARS1 EIF4B APP HNRNPUL1 EXOSC3 PAICS GSTM2 SLC25A5 MCM6 AHCY ZNF207 EIF2S3 RPS3
Column: 41419_2022_5488_MOESM16_ESM.xlsx-Sheet2-Gene_Name
Caption: Supplementary LC-MS Results_MS2_circPLIN2_1

Genes (140): FREM1 IGSF11 ENO1 B2M TMEM232 SLC26A7 PIK3C2G SLC13A3 CACNA1D RXRA TRHDE COL4A1 VEPH1 PLVAP CD24 CLIC5 KNG1 CGNL1 PDE4D MYO7B MSRA MPPED2 SNTG1 SLC12A3 AQP2 CHCHD3 NAV2 GPAT3 NLGN1 CASR BCR FUT6 CCDC148 COL4A3 UBXN7 KSR1 H2BW2 PDE1A MVB12B CELSR1 RPL4 SLC12A1 PTPN22 SHC3 GAPDH WDR72 VIM MAL DACH1 SLC38A1 SLC34A1 RNF150 ZEB1 ST8SIA4 PTPRQ NEBL PLOD2 TMPRSS2 VCAM1 UBC TMEM117 ENPP3 TUBGCP3 FLT1 CCSER1 GRAMD4 AGBL4 PARP14 CCDC7 ASS1 BCL11B TRPM6 SUMF1 GOT1 PPP1R13L MUC12 ASAP2 ARMH4 NAP1L1 PRCP EGF YEATS2 TOX3 ATRNL1 ADAMTS19 CLSTN2 IFI16 GLIS1 HSP90B1 PLIN2 EGLN3 SLC16A10 CCND1 ERBB4 PAPPA ITGAL TFCP2L1 PTPRG ACTN4 FYB2 TIMD4 ESRRG EPSTI1 SHOC1 C1orf115 MSR1 KCNJ1 ICA1 RACK1 APBB1IP STAT3 MAGI2 MECOM FN1 FER1L6 EPB41L5 MYO9B ANXA4 C3 TGM2 MAOA SUCLG1 SLC25A48 SLC7A8 CLCNKA TBCA CANX PRUNE2 VEGFA MYO1F PRDM5 PCK1 SFRP1 PDK1 KCNK5 KCNJ15 CADPS2 PAPPA2 NPNT HSD11B2
Column: 41419_2022_5488_MOESM2_ESM.xlsx-DE_circRNA-Gene
Caption: paired samples of RCC (including cancer tissues and surrounding tissues) from the GEO datasets GSE1**2**  Supplementary Table 2

Genes (152): ATP1A2 SET H1-5 KLHDC4 DECR1 HLA-A FGA RAB1A PRPS1 DDX23 RHOC POR GSTM1 ASS1 CFL2 ARG1 FKBP3 TF ASAH1 ANXA2 B2M RPL36 CLINT1 GRB2 APMAP STAT1 CRABP2 ARGLU1 IDH1 FLNA CPNE3 VAMP3 SRRM1 DDRGK1 RRP1 MAPK1 SPCS3 APOD PDCD10 S100A6 SERPINB1 USP5 COTL1 TMA16 CAT ARPC5 GGCT SERPINA1 TBC1D10A RAB35 GNB2 SPTAN1 SNX2 HPX HLA-DRB1 TBC1D10B FGB CNN3 ABCA10 NDUFB10 HLA-DRB5 PARK7 CAPRIN1 SH3BGRL3 CA1 ANXA1 UBE2M S100A11 ARL8B NUMA1 NOLC1 ADAR MPO COPS5 FABP5 TMSB4X ANKRD26 PIR CAPZA1 DDX54 SKP1 DSTN EMD CDK11B CALML5 EDF1 P4HA1 ATP6V1A RDH10 SAR1A MARCKSL1 TUBAL3 SNX3 UBE2L3 ECH1 G6PD H1-0 CTSS GOT1 MT1G SPTBN1 API5 GSN HDGF CNBP PITPNB FGG MYL6B LGALS3BP HSPB1 PPIF RPS17 ERH ADRM1 CAP1 THUMPD1 FTH1 TUBB2B ADSL SERPINH1 HP DYNLRB2 PSME2 CAPG LMNA JUP PLPBP COX6B1 ATXN2L RBMX HBB EIF1AY AZGP1 CDC42 H2AX CHMP4B SRSF2 LSM4 HNRNPL ALDH1A2 RAB14 LGALS1 SRSF6 TYMP SEC61B CISD2 H1-10 CDC37 RPS4Y1 CCDC124 CTSB TMEM201
Column: 41419_2022_5488_MOESM19_ESM.xlsx-Sheet_1-Only_MS2-Vector
Caption: Supplementary LC-MS Results_Venn diagram_1

Genes (298): IGF2BP3 GART SMC4 ATAD3B MT-ATP6 NAMPT ATP1B3 NOP58 HARS1 TLN2 ME2 PPP2R2A PSMC5 RPS26 PRPS1L1 MRPS27 NDUFS2 DNAJA2 NUP210 AP2M1 PSMB5 RPL24 METTL26 ETF1 SNRPA1 TGM3 SNRNP40 GMPS CPOX HMGB2 USP14 HNRNPH1 PDHB TCEA1 DDX1 IDH3A RPUSD4 ALYREF SBDS ANKRD12 PCBP2 TMX4 SRP68 RPL14 SMC1A CTNND1 PSMD3 ARPC2 SLC1A5 MT-CO2 EIF3A GSTM4 PRMT1 RPN2 TARS1 MRPS2 EPRS1 DHX15 SRPRB PPP1CC ERP29 RUVBL1 RPL3 LOC102724023 DPM1 EPB41L3 EXOC3L4 HNRNPDL EIF3I PSME3 STOML2 SF3B4 MAGED2 KARS1 AGK CLPP SRP14 SF1 RPL21 COPG1 VDAC3 NTPCR PPA1 LETM1 RPS27 SYNCRIP HNRNPR MYH10 RPL9 GRWD1 ALDH9A1 TLN1 PBRM1 TP53BP2 RPS16 CLIC4 CKB MAT2A NUP160 CSNK2A1 DLAT LBR HK1 ARCN1 NEMF DDX5 KPNA3 RPL15 MCM7 BUB3 HADHB GARS1 CAD SEPTIN11 MRPS23 PGRMC1 TCP1 MCM5 EPOR RNPEP TPM3 ILF2 MSN GLRX3 ANP32B FASN DHX30 PAXBP1 HSPA4L BSG PDHA1 CSTF3 UQCRC1 NASP POLR2H NPEPPS H2AZ1 ERLIN1 HAT1 DCTN2 RPS20 MRPS34 APP SRSF8 ALDH1B1 RPL5 CDKN2A IMPDH2 RANGAP1 RPL39 CSDE1 B4GALT1 NMT1 GTF2I PRPF19 COX4I1 HNRNPD ANXA11 PYGL LARS1 SGO2 ETFB SARS1 GLO1 MRPL9 IGF2BP2 APEX1 SRSF3 LRRC47 RPS8 FARSA RPL26 ARHGDIA CACYBP THOC3 MBNL1 RING1 MIA3 GCN1 FEN1 AP3S1 EIF4B ACTC1 UCHL5 RPS12 TMX1 GALK1 MCM6 RO60 DNAJC7 ASNS AKR1B1 CBS XRCC6 SRP72 HDLBP HSPA1L DDOST PSMD14 RBBP4 ALDH18A1 RPLP2 RRM1 NDUFA9 SLC25A12 FAF2 ACP1 PSMA1 SMC2 RRS1 SF3A3 MCM2 BTF3 SEPTIN9 SNRPD1 STRAP EIF3F TMEM33 IPO5 AHSA1 DDX21 WDR77 MATR3 CSNK2B RPS4X PCSK7 SERPINB3 RPS7 UBA2 EIF3G SLC7A6 PSMD12 GAR1 WDR12 RPL30 RBM4 HBD H3C1 EIF5A ACADM XPO1 GPATCH8 CFAP20 EIF4G1 TFIP11 EIF3L CHCHD3 TAF15 IARS1 RBM26 RPL36A RABL6 TMCO1 LPL ATIC PDCD6 EIF3B IGF2BP1 MERTK GSPT1 SF3A2 FBL MARS1 CAND1 IPO7 HSPBP1 COPA MRTO4 TMED10 GRPEL1 EXOSC3 CANX ACTR1B RBM14 TUBG1 TMED9 TCERG1 RNASE4 TRA2B PSMB3 HNRNPUL1 NSUN2 RPS25 RFC4 MCM3 SUGT1 DCAF11 GNB3 ATP5IF1 EIF2S3 ARL3 FARSB RAB12 CDC37L1 OLA1 NCAPD2 SRRT NME2
Column: 41419_2022_5488_MOESM19_ESM.xlsx-Sheet_1-Only_MS2-circPLIN2
Caption: Supplementary LC-MS Results_Venn diagram_1

Genes (362): CA2 RAB5C TMPO NDRG1 BZW2 DDB1 CKMT1A PABPC1 KPNA2 TPR RPL35 YWHAH DHX16 SERBP1 VCL AIFM1 EDC3 NSRP1 RPS19 PSMD13 GSTA4 MTHFD1 CPSF7 RPL18A HACD3 PSMA6 SNRPD3 PFN1 ATP5F1A HSP90AA1 RPN1 EIF3H DSP PKM TBCB SLC3A2 FLG2 NACA RCC2 RPS11 HDGFL2 SLC25A3 FRA10AC1 PNP PRDX1 PRDX4 SNRPD2 RPL4 TIMM44 EZR EIF3E C3 PRPF8 H4C1 PDIA3 HSPH1 U2SURP RACK1 AK2 DHX9 HNRNPA1 HSD17B12 PDCD6IP GSTP1 PEBP1 SND1 RARS1 SFXN1 ABCF1 EIF2S2 DCD RPL13 XRN2 TPI1 ATP5PO ACLY MYH9 PSMB6 GDI1 EIF2S1 DDX39B HADHA RPL10 RPL19 SSB YWHAQ SF3B3 GPI CCT4 CTSD TNPO1 SAMHD1 EEF1D PAICS OAT PGD CS UBE2V1 RPS23 PLS3 TALDO1 RPS18 RPSA CLPB CBR1 PRDX3 CYC1 DLST LUC7L2 MAP4 DKC1 CPSF6 PABPN1 RRP9 EIF3CL LRPPRC NPM1 MDH2 CCT6A RPL35A ANXA5 CD36 RAB21 SUMO3 LOC102724594 HSPD1 SFPQ CALR EIF4A1 PRDX2 ALB FKBP4 HNRNPU IMMT HNRNPA2B1 FUBP1 SNRPB2 NME1 SEC63 C1orf35 RPL27A GSTO1 RPS13 PSMA4 RPLP0 HMGB1 PSMC1 U2AF2 GAPDH BZW1 ZRANB2 GTF2F1 RPS3A PRKDC HSPA1B VIM SNRNP70 PA2G4 RPL28 PPIL4 H1-2 PPIA DLD CTPS1 AHCY TRAP1 STMN2 ILF3 RPL27 LRRC59 YWHAG BTF3L4 DEFA1 GANAB PGAM1 NAA15 LUC7L3 ACAT1 HSPA8 AP3D1 SLC25A11 XRCC5 PES1 SDHA YBX1 EIF5 RTCB PDIA6 CYCS G3BP1 EEF1A1 TUFM HSP90AB1 HNRNPM TCOF1 LTF PRPF6 MDH1 RPS2 PRMT5 DDX41 PDIA4 RPL29 PCBP1 LDHA RUVBL2 CCT8 AP3M1 RPL7 S100A8 YWHAB HNRNPC YWHAZ PHB2 DYNC1H1 PUF60 RAB7A ATP5F1B RPL22 GNL1 ACTR3 PSMA7 PPM1G MFAP1 RBM39 MAPRE1 SNRPA CFL1 SUPT16H RPL31 ZNF207 SLC25A5 FIP1L1 RPL11 HPRT1 HNRNPK UBE2NL TXN RPL13A CCT3 ATP1A1 CDK1 SF3B2 HMGB3 TKT SRSF1 UQCRC2 EEF1G HBA1 RPS27A RPL23A CCT7 ALDOA ST13 HSP90B1 CCT5 ATP5MG DDX46 PSMD11 RPL34 NUDC TXNDC5 RPL18 RAB11B LSM14A EEF1B2 PRKCSH PTBP1 RPL7A ACTN4 HSPA4 NUDT21 PCNA HSPE1 RPS6 RPL6 PHB1 RANBP1 HNRNPAB DARS1 PSMD7 PDIA5 ELL EFTUD2 PSMA3 LANCL1 SNRNP200 SRSF7 KHSRP GLOD4 YWHAE EEF2 PPIB SNRPB APRT CSNK2A2 CLIC1 PRDX6 LAP3 RPS5 ARF4 EIF4A3 KHDRBS1 VCP RPS3 SEPTIN7 RPS14 SSBP1 NUCLEOLIN ACTB DCTPP1 RPL8 ENO1 GTF2F2 TUBB TUBA1B RBM17 P4HB RNH1 SUB1 THRAP3 RPL12 PSMC4 RAN STIP1 PGK1 HSPA5 H2BC12 YARS1 RPS9 RPL17 SNRPC PPP2R1A SHMT2 DEK PHGDH GOT2 GLUD1 HRNR UBA1 TRIM28 GSTM2 VDAC2 PSMA5 LUC7L CLTC SF3A1 HSPA9 LDHB VDAC1 CKAP4 SF3B1 LMAN2 KPNB1 RPL10A RAP1B PSMB4 DDX17 AHSG CCT2 PARP1 GSTM3
Column: 41419_2022_5488_MOESM19_ESM.xlsx-Sheet_1-MS2-Vector_AND_MS2-circPLIN2
Caption: Supplementary LC-MS Results_Venn diagram_1

Genes (672): PSMC3 RPL7A AZGP1 CCT8 PSMC4 ERP29 TLN1 IGF2BP2 ALB YWHAG NOP58 PRDX6 YWHAZ SAP30BP TFIP11 DSP ANXA5 CBS MT-CO2 SDHA NOP56 FARSA GSTO1 HK1 ECH1 RNH1 CCT6A SHROOM3 ZFHX4 GPS1 GART TUBB YWHAE NEMF AK2 PSMC1 GSTM3 RPL31 ATP5F1B TARS1 NOC4L RPL11 PGD FRG1 PABPC4 DKC1 DHFR PSMD14 CLINT1 GPKOW SRSF1 ENAH RBM26 SRRM1 SLC25A5 AP3S1 EEF1B2 HMGB2 RPL21 PDIA4 RBM4 DNAJC2 MCM7 CTSD HNRNPK ACTN4 CS GOT2 RPL24 MYG1 AP2M1 TRIM28 GNB3 DCTN3 SLC25A12 EIF5 ILF3 EIF2S2 H3C1 PCBP1 MARCKSL1 MARS1 NDUFS2 FAU ZYX SF3A1 BAG6 EIF3E SRP14 RPL34 SNRPC APOB CPNE7 RPL27A DDX39B PSMD7 HNRNPD KIF5A RBM17 NUCKS1 DDX1 CCDC124 SF3B3 SRP19 PABPN1 SNRPA DCAF11 IPO4 RPS7 VPS29 AASDHPPT IQGAP1 EIF3B RPL10A KPNB1 UBE2L3 KNG1 SNRPB2 OAT RCC2 CAPZA1 SACM1L TMPO RPL15 AIFM1 BCAP31 GAR1 RTN3 SF3A2 U2AF2 TCOF1 H4C1 GPI TPI1 MCM6 GLOD4 TMCO1 SERPINA3 RPL8 ACTC1 SUPT16H TCERG1 MTHFD1 FRA10AC1 RBM27 PLS3 FEN1 AIMP2 PDXP AKR1B1 MRPS23 RPSA PABPC1 PPIB FABP5 BABAM1 APOA1 YWHAQ PUF60 DDX46 HMGCS1 ARG1 FKBP4 KLHDC4 PSMA3 PCBP3 RAN CDK11B XRN2 MCM2 EIF4A1 SNRPA1 SPTAN1 CPSF6 AHSA1 YWHAB LUC7L3 STIP1 HARS1 RPL14 HSPA4 SRSF8 TXNRD1 CAP1 CTR9 P4HB DDOST ORM1 KPNA3 PSMC5 DARS1 DEK CCT5 MGST3 CCT7 HSPA8 HSD17B10 NME2 TNPO1 EMD RPL7 SRSF3 CALR EIF3H LRPPRC TSR1 RPS16 PRDX1 RPLP0 PTPN13 MIF RPS20 DHX15 HSP90AA1 LDHB PDCD6 EIF5B RPS11 RRP9 RPS27A DNAJA1 NIPSNAP2 UBE2V1 RFC5 BCLAF1 ANP32B NSRP1 DHX9 TECR PFAS OLA1 GTF2F1 DNAJA2 TUBG1 HNRNPL NPEPPS PSMA6 THOC3 BTF3L4 THUMPD1 EIF3I RDH11 STMN2 RNPEP PRPS1 VDAC2 PHB1 RPL22 PPA1 CKB HADHB CPSF7 DRAP1 XRCC5 RPS26 NDUFS1 CDK1 SLCO1A2 RBM14 PEBP1 RPL27 PTBP1 PHB2 ACTR1B ENO1 ARPC5 HSPD1 NAA10 RANGAP1 EIF4H CSNK2A1 RUVBL1 PRDX4 NAP1L1 PSMB6 TUFM RPL18A ALDH18A1 RPS10 HPRT1 CKMT1A RPL26 EIF4G1 RPS2 CDK17 RAB5C EIF2S3 ADSL UBE2M TCEA1 PSMB3 CCDC47 IGF2BP3 SNW1 CUL4B UBE2NL SFXN1 PARP1 GLRX3 GNL1 WDR77 CAND1 CYC1 RPS5 SSBP1 ILF2 SF1 EEF1G PDHA1 CTPS1 RPS4X YBX1 ANP32E PKM AP3D1 PSMA1 DHX30 LUC7L2 HSPA5 RPL32 C1orf35 PAXBP1 GC POR RPS23 PSMB5 CLTC TBCB ATP5PO PSMA5 MOV10 PGAM1 MAPRE1 UQCRC1 GRPEL1 ATP1B3 HSPA1B DLAT EIF3L SLC25A3 PSME3 KHSRP PSMD1 ALDOA PSMD13 KHDRBS1 SNRPB ATP6V1A NOLC1 EZR PRKAR2A RPS14 DSC1 TMEM198 RPS8 ST3GAL3 PRMT5 FSCN1 SF3A3 ZRANB2 RPL6 HBD STRAP DNAJC7 IMMT EEF2 NUDT21 HBA1 RARS1 SCFD1 EIF3CL GSTM2 GCN1 SSR1 GSTP1 PRPF19 CACYBP PHGDH RAB12 PPM1G MDH1 MMS19 CKAP4 VARS1 HPX DDX3X GTF2F2 CSNK2B SRRT ALDH1B1 SEC63 BUB3 RPN2 PNP EIF3F ANXA11 ALDH9A1 SRPRB VDAC3 PAICS SF3B1 HNRNPM MRPL23 PDCD6IP PCNA XRCC6 CCT4 GLO1 ERP44 RBM39 QARS1 HNRNPC SNX2 IPO5 MRTO4 HMGB3 FASN NONO NHP2 DDB1 RAB7A SHMT2 EIF2S1 APRT RPS25 UCHL1 FARSB PSMD3 EIF1AY EIF3G ACLY SCPEP1 CWF19L2 PPP2R1A SND1 RPL28 NACA RPS17 EPRS1 RACK1 ELL TWF1 RPL17 MYBBP1A CFL1 SMC3 MDH2 SERPINB12 SNRNP70 VCP RPN1 TCP1 RUVBL2 SEPTIN7 PGAM5 PRPF6 GNAS DDX5 MCM3 IARS1 MMACHC PRPF8 ABCF1 LDHA YWHAH ST13 CCT2 LRRC47 NPM1 GARS1 DDX41 PDHB RPL36A HSPB1 HADHA GRHPR CANX PPIL4 H2AX HNRNPA1 TMED9 COPA ATAD3B RPL12 RBMXL2 PGK1 KIF11 MAT2A HDLBP XPO1 NME1 RPL4 PIP4K2B SEPTIN11 PSMB4 PRKCSH EEF1A1 RO60 MYH9 LAP3 ASNS STOML2 PRKDC HNRNPH1 ATP5PB ACTB GSTA4 RPS19 DLD VDAC1 HNRNPA2B1 TRAP1 CA2 PA2G4 ATP5MG PDIA5 GANAB RAP1B MFAP1 PTGES3 HSD17B4 LUC7L MRPS27 SNRNP40 RRP1 RAB21 SLC25A6 JUP LOC102724023 PFN1 ZNF207 EPB41L3 DDX19B NSF DDX21 KARS1 RPL3 NUCLEOLIN NUP205 GSTM4 BZW1 MSN PRMT1 PPP1CA DCTPP1 FUBP1 H1-3 ATP5F1A UBA1 DYNC1H1 PYCR1 CCAR2 RANBP1 RPL5 IGF2BP1 G3BP1 C4A LANCL1 PDIA6 LOC102724594 PES1 EIF4E GAPDH TUBA1B WDR44 TAGLN2 RPL10 LAMP2 HSPE1 NAMPT METTL26 PGM1 LSM14A HRNR PSMD11 AP3M1 DLST SNRNP200 VCL EFTUD2 EIF3A AHSG FBL PNN RAB11B EIF5A OXSR1 RPS3A HSD17B12 FAF2 TXN RPL18 RPL13 DHX16 PRDX3 QNG1 WDR12 PDIA3 PSMA4 LETM1 DTYMK DNAJB1 HNRNPA3 HNRNPF RPL29 RPL23A RPS3 PRPF38B NDUFB10 LRRC59 BTF3 HSP90AB1 ATP1A1 CYCS DCD ARCN1 SFPQ RPS18 HNRNPAB CCT3 CSE1L ATIC RBBP4 HMGB1 ALYREF SRM NSUN2 NUDC PITPNB EIF4B PPIA MSH6 U2SURP KPNA2 GLUD1 RPS13 RPS9 HNRNPU EIF4A3 SEC61A1 AHCY SERBP1 ACADM PRDX2 SF3B2 TPR S100A8 BICD2 AGK HSP90B1 TXNDC5 HNRNPR PYGL ARF4 CLPB IDH2 LBR RPS6 IMPDH2 HSPA9 ME2 CBR1 CFAP20 TIMM44 H2BC12 SUB1 C3 EXOC3L4 YARS1 SETSIP SSB SSRP1
Column: 41419_2022_5488_MOESM18_ESM.xlsx-Sheet4-Gene_Name
Caption: Supplementary LC-MS Results_MS2_circPLIN2_2

Paper: PMC9734136 (part 2 of 2)
